Paper: PMC10963719
Source: Rummagene, which extracts columns of genes from supplementary tables. Genes are given as human symbols even where the study used another organism, and not in the table's order.

Column: 41598_2024_Article_56222.nxml-Table_12-Sample; 41598_2024_Article_56222.nxml-Table_15-Formula_No; 41598_2024_Article_56222.nxml-Table_16-Formula_No
Genes (5): F2 F5 F7 F8 F9
